Paper: PMC7905574
Source: Rummagene, which extracts columns of genes from supplementary tables. Genes are given as human symbols even where the study used another organism, and not in the table's order.

Column: 13048_2021_Article_776.nxml--Gene_name_of_proteins
Caption: always expressed lower in PMExos. The function of these proteins was listed as Table **1**  The function of proteins expressed differentially between PMExos and HOExosATP1A1TUBBEEF2CD44RAB6BMSNRANACTGH2BFCH2AFVNID1CLTC
Genes (12): ACTG1, ATP1A1, CD44, CLTC, EEF2, H2AZ2, H2BC13, MSN, NID1, RAB6B, RAN, TUBB
